Paper: PMC11473681
Gene lists read by software from the paper's tables and supplementary files (Rummagene). Names were converted to human gene symbols, whatever the organism studied; row order is not kept.

Column: 41598_2024_Article_74267.nxml-Table_2-Factor
Genes (10): AGER, IFI27, IFNGR1, IFNGR2, IL17RA, IL17RC, TGFBR1, TGFBR2, TGFBR3, TNC

Column: 41598_2024_74267_MOESM2_ESM.pdf-4-Gen_name
Genes (9): AGER, HPRT1, IL17RA, IL17RC, IL4R, PDGFRB, TGFBR1, TGFBR2, TNC
